Gene lists read by software from the paper's tables and supplementary files (Rummagene). Names were converted to human gene symbols, whatever the organism studied; row order is not kept.

Genes (1259): A2ML1, ABCB6, ABCB8, ABCC2, ABCD2, ABCE1, ABCG1, ABCG4, ABHD1, ABHD11, ABHD12, ABHD2, ACACA, ACAD8, ACAD9, ACADS, ACADVL, ACE2, ACER1, ACLY, ACO1, ACOT6, ACOT9, ACP6, ACSF2, ACSM3, ACSM5, ACSS2, ACTB, ACTG1, ACVRL1, ACY1, ACYP1, ACYP2, ADA, ADAM15, ADAM18, ADAMTS1, ADAMTS15, ADAMTS4, ADAP1, ADARB1, ADCY10, ADCY4, ADCY6, ADGRF3, ADHFE1, ADIPOR2, ADIRF, ADM, ADORA1, ADORA2A, ADORA2B, ADRA1A, ADRA2A, AGER, AGPAT2, AHSP, AIFM3, AIMP2, AK4, AK6, AKAP1, AKAP12, AKIRIN2, AKT1S1, ALAS1, ALB, ALDH1L1, ALDH4A1, ALDH5A1, ALDOA, ALG3, ALKBH6, ALKBH7, ALPL, ALX3, AMH, AMT, ANAPC11, ANAPC15, ANKEF1, ANKH, ANKRD10, ANKRD13B, ANKRD35, ANKRD9, ANTKMT, ANTXR2, ANXA2, AOC2, AP1M2, AP2S1, AP5Z1, APLN, APMAP, APOLD1, APOO, APTX, AQP11, AREL1, ARHGEF6, ARL14EPL, ARPC1A, ARPC1B, ARPC5L, ARRDC1, ARSA, ARSG, ASAP3, ASB11, ASIC2, ASIC3, ASIP, ASPA, ASPH, ASPHD1, ATG12, ATL2, ATOH8, ATOSB, ATOX1, ATP1B3, ATP2A1, ATP5F1E, ATP5MC1, ATP5MC3, ATP5ME, ATP5MK, ATP5PF, ATP6V0D1, ATP6V0E2, ATP6V1C2, ATP6V1E1, ATRNL1, AVPI1, AVPR2, AZGP1, B3GALNT1, B4GALNT1, BAD, BAG3, BAIAP2L1, BCAM, BCAP31, BCAR1, BCAT2, BCKDHB, BCL2L1, BCL6, BCL6B, BCL7B, BEX2, BEX4, BICDL1, BLVRB, BMP6, BNIP3, BOLA3, BRAT1, BRI3BP, BRIX1, BSG, BTBD19, BTG2, BUD23, C1QTNF6, C8G, CA12, CA2, CA4, CACNA1C, CALB1, CALM1, CALR3, CAMK1, CAPN6, CATSPER4, CATSPERZ, CAV2, CBARP, CCDC152, CCDC154, CCDC197, CCDC24, CCDC69, CCDC80, CCL22, CCN1, CCNL1, CCNYL1, CCR4, CD151, CD200, CD320, CDC42EP4, CDC42EP5, CDH24, CDK2AP1, CDK3, CDK5R1, CDKN1A, CDNF, CDO1, CDR2, CEBPB, CEBPD, CEBPZOS, CELF4, CENPP, CEP295NL, CFAP119, CFAP126, CFAP300, CFAP70, CFAP73, CFAP92, CFL2, CGREF1, CHAC1, CHCHD10, CHCHD5, CHKA, CHPT1, CHRNE, CHST1, CHST13, CIART, CIB2, CIDEA, CIDEC, CILP2, CISD1, CITED1, CKB, CKMT2, CLCN4, CLDN15, CLEC17A, CLPP, CLTB, CLVS1, CMAS, CMBL, CMC4, CMTM7, CNBP, CNIH2, CNKSR3, CNMD, CNTNAP5, COA8, COL24A1, COL4A1, COL4A2, COL5A3, COMMD4, COMT, COQ10B, COQ9, CORO2B, COX5A, COXFA4, CPM, CPN2, CPNE9, CPXM2, CRACR2B, CRAT, CRELD1, CREM, CRHR2, CRISPLD2, CRTAC1, CRYAB, CRYBA1, CRYGS, CSDC2, CSF3, CSRNP1, CTBS, CTF1, CTH, CTIF, CTPS1, CTSD, CX3CL1, CXCL16, CXCL8, CXXC5, CYP17A1, CYRIB, DAB1, DAB2, DBF4, DBI, DCTN3, DDA1, DDIT4, DDX19A, DDX5, DECR1, DEGS1, DEPTOR, DGAT2, DGKA, DHCR24, DHCR7, DHRS12, DIPK1C, DLK2, DLL1, DLST, DLX5, DMAC1, DNA2, DNAJB9, DNAJC15, DND1, DOK5, DOLK, DPF1, DQX1, DRC7, DTNA, DUOX1, DUOXA2, DUSP14, DUSP5, DUSP8, DYNLRB1, DYNLT2, DYRK3, E2F3, ECH1, ECI1, ECI2, ECSIT, EDNRB, EEF1D, EFCAB13, EFNA4, EFTUD2, EGFR, EGR2, EGR3, EGR4, EID3, EIF1, ELL2, ELOVL3, ELOVL6, ELOVL7, EMC8, EMID1, EMP1, EMP2, ENTREP1, EPHA2, EPHB1, EPOP, EPS8L2, ERAS, ERI2, ERMARD, ERMP1, ETFB, ETNPPL, ETS2, ETV2, EVA1C, EXOC1L, EXOC3L1, EXOSC6, EXTL1, FAAP20, FADS3, FAH, FAHD1, FAM161A, FAM162B, FAM174B, FAM184A, FAM193B, FAM221B, FAM229A, FAM234A, FAM241A, FAM24A, FAM25A, FAM89B, FANK1, FAP, FASN, FBLN7, FBN3, FBXL2, FBXO2, FBXO40, FBXW5, FBXW7, FDX1, FGF1, FGF11, FGFR3, FGFRL1, FHOD1, FIGN, FIGNL2, FITM2, FNDC10, FNTB, FOS, FOSB, FOSL1, FOSL2, FRMPD4, FXYD1, FXYD7, G0S2, GABRA1, GABRB2, GADD45A, GADD45G, GAL, GALE, GALM, GALNT14, GALNT16, GALR3, GAREM1, GAREM2, GARIN1B, GARIN4, GAS2L1, GASK1A, GATD1, GATD3, GBE1, GCAT, GCNA, GCSH, GDAP1, GDE1, GDF1, GDF9, GEM, GEMIN8, GFPT2, GGH, GGT5, GIPC3, GJA9, GK, GLCE, GLO1, GLRX5, GLUL, GLYAT, GMPPB, GNAT1, GNB1L, GNG2, GOT1, GP6, GPAM, GPAT3, GPC1, GPC2, GPCPD1, GPD2, GPER1, GPI, GPLD1, GPR137, GPR146, GPR17, GPR183, GPR25, GPR3, GPR37L1, GPR4, GPR62, GPT, GPX4, GRAMD1A, GRB14, GREB1, GRHL1, GRHPR, GRIN3A, GRIN3B, GRINA, GSC, GSDMB, GSS, GSTA1, GSTP1, HACD2, HACD4, HACL1, HADHB, HAGH, HAGHL, HAPLN2, HAPLN3, HBEGF, HCRTR1, HDGFL2, HEBP2, HECTD2, HECW1, HERPUD1, HERPUD2, HES6, HESX1, HEYL, HHIPL1, HIGD1A, HIGD1B, HIGD2A, HINT2, HIPK2, HK1, HLCS, HMBS, HMGCL, HMGCR, HNF4A, HOXA4, HOXD10, HPN, HRAS, HS3ST6, HSD11B1, HSD17B12, HSF2BP, HSPA12A, HSPA12B, HSPA8, HSPB1, HSPH1, HTATIP2, HTR6, HYAL1, HYAL2, ICAM4, ID1, IDUA, IER2, IER5, IER5L, IGFBP7, IGIP, IHO1, IL17RC, IL17RE, IL19, IL6, INAFM1, INCA1, INF2, INPP5K, INSIG1, INSM2, INSYN2A, IQCF1, IRX5, ISCU, ISM1, ITGA5, ITPRIP, IZUMO1, JAGN1, JOSD1, JUNB, JUND, KANK3, KBTBD8, KCNAB1, KCNB2, KCNC3, KCND3, KCNG2, KCNJ10, KCNK12, KCNK3, KCNK4, KCNK7, KCNQ4, KCP, KCTD6, KCTD8, KIAA2013, KIF1C, KIF23, KIF5B, KLC2, KLF2, KLHDC8A, KLHDC8B, KLHL15, KLHL25, KRT32, KRT35, KRTCAP3, KXD1, LAG3, LAMB3, LAMTOR2, LANCL3, LAYN, LCAT, LDHB, LDLR, LEAP2, LEP, LGALS1, LGALS4, LIMS2, LMNTD1, LMO4, LMOD3, LONRF3, LOX, LOXL4, LPAR6, LPL, LRRC20, LRRC39, LRRC51, LRRC61, LRRC69, LRRC71, LRRC74B, LSMEM1, LSS, LTF, LTV1, LUC7L, LY6D, LY6G6C, LYPD6B, LYRM1, LZTS1, MACROD1, MAFB, MAFF, MAGIX, MAMDC4, MAMSTR, MAP1A, MAP1LC3A, MAPK11, MAPK12, MAPK6, MAPK8IP2, MARCHF2, MARVELD1, MAS1, MAT2A, MATCAP1, MCAM, MCL1, MCRIP2, MCUR1, ME1, MED15, MEF2B, MEIOB, MESP1, METAP1D, METTL1, METTL23, MFSD12, MGARP, MGLL, MGST1, MGST3, MICAL3, MICOS10, MIF, MIF4GD, MLYCD, MMD, MME, MMP15, MNMIP1, MOCOS, MON1A, MORC1, MOSPD1, MPC1, MPV17L, MPV17L2, MRNIP, MRO, MROH6, MRPL13, MRPL14, MRPL18, MRPL27, MRPL35, MRPL36, MRPL37, MRPL40, MRPL41, MRPL43, MRPL55, MRPL57, MRPL58, MRPS12, MRPS2, MRPS25, MSANTD1, MSANTD2, MSMO1, MSRB1, MSX1, MTARC1, MTARC2, MTERF3, MTFP1, MTHFD1L, MTHFD2, MTHFR, MTURN, MVD, MYBL2, MYBPH, MYBPHL, MYC, MYCBPAP, MYL4, MYL6B, MYLK3, MYO15B, MYORG, MYZAP, MZT2B, NAPA, NAT14, NCBP2AS2, NDOR1, NDRG2, NDUFA10, NDUFA11, NDUFA2, NDUFA3, NDUFA6, NDUFA7, NDUFAB1, NDUFAF5, NDUFAF8, NDUFB1, NDUFB11, NDUFB2, NDUFB4, NDUFC2, NDUFS3, NDUFS7, NDUFS8, NEDD9, NEXN, NFKBIB, NFU1, NHP2, NINJ2, NIT1, NKD2, NKIRAS1, NKPD1, NLGN1, NME9, NMU, NNMT, NOCT, NOD2, NOP10, NOP56, NOS3, NOTCH4, NOXO1, NPB, NPC1, NPFF, NPPC, NR2E1, NR4A1, NR4A3, NRARP, NRGN, NRIP2, NTF3, NTS, NTSR2, NUDT16L1, NUDT18, NUDT22, NUDT7, NUTM1, NXF1, ODAD3, ODC1, OGDH, OGN, OGT, OPRL1, ORMDL3, OSBP2, OSGIN1, OSTM1, OTOGL, OVGP1, OXLD1, OXSM, P2RX6, P2RY1, PACRG, PADI1, PARP3, PAXBP1, PCBD2, PCSK1N, PCSK4, PCYT1B, PCYT2, PDE4D, PDE6A, PDHX, PDK3, PDK4, PDLIM7, PDXK, PDZD9, PEMT, PER1, PEX2, PFDN4, PFKFB1, PGD, PGF, PGLS, PGP, PHGDH, PHKG2, PHLDA3, PHTF2, PHYH, PIGA, PIGB, PIGP, PIK3C2A, PINK1, PIR, PITX3, PKHD1, PLAC8L1, PLAUR, PLCD4, PLEKHB1, PLEKHG6, PLEKHO1, PLIN2, PLIN5, PLK1, PLK3, PLPP5, PLPP7, PLPPR3, PM20D1, PMM1, PMPCA, PNLDC1, PNPLA2, PNPO, PODN, POF1B, POLR2L, POLR3K, POMGNT2, PPARGC1A, PPFIA2, PPIA, PPM1L, PPP1R13L, PPP1R14A, PPP1R15A, PPP1R3B, PPP2CB, PPP5C, PPTC7, PRDX1, PRDX2, PRDX3, PREB, PRNP, PROKR1, PROSER3, PROX2, PRR22, PRR7, PRUNE2, PSAT1, PSMA6, PSMA7, PSMA8, PSMB1, PSMG3, PTCRA, PTGDS, PTMS, PTN, PTP4A2, PTPRH, PTPRT, PTPRZ1, PWWP3B, PXDC1, PYCR1, PYGM, QPCT, QPRT, RABAC1, RABEP2, RABGEF1, RASIP1, RASSF8, RBM38, RBP4, RBP7, RBPMS, RBPMS2, REC8, REEP2, REN, REXO2, RGCC, RGS22, RHBDD3, RHBDL1, RHBDL2, RHOB, RHOQ, RIC8B, RIMKLB, RIMS3, RIPK1, RIPK3, RMC1, RNF122, RNF128, RNF152, RNF181, RNPEPL1, ROBO3, ROM1, ROPN1L, RPL3L, RPS28, RRAS, RRH, RRP9, RTN4, RTN4R, RTN4RL2, RUNDC3A, RXRG, S100A11, S100B, S100G, SAMM50, SAP25, SATB1, SBK1, SC5D, SCARF1, SCARF2, SCD, SCPEP1, SCX, SDHA, SDHAF3, SEC11C, SEC14L3, SEC14L5, SEM1, SEMA7A, SEPTIN5, SEPTIN9, SERINC2, SERPINB5, SERPINE1, SERTAD1, SEZ6L2, SFRP5, SFXN1, SFXN5, SGCB, SGK1, SGPL1, SH2D3C, SH3YL1, SHB, SHD, SHISA4, SIK1, SIRAL2, SIRT2, SIRT3, SIRT4, SIVA1, SKA3, SLC16A2, SLC16A6, SLC20A1, SLC22A23, SLC22A4, SLC23A3, SLC24A1, SLC24A3, SLC25A1, SLC25A35, SLC25A4, SLC26A3, SLC26A7, SLC26A8, SLC26A9, SLC28A1, SLC29A2, SLC2A12, SLC2A4RG, SLC32A1, SLC34A3, SLC35B1, SLC36A2, SLC36A3, SLC43A2, SLC44A3, SLC6A16, SLC6A20, SLC75A1, SLC7A4, SLC7A8, SLC9A5, SLC9B1, SLCO1C1, SLCO4A1, SLX9, SMARCB1, SMC1B, SMCO1, SMCO2, SMIM26, SMIM43, SMOC2, SMS, SMTN, SNAI1, SNAPC1, SNCG, SNRNP25, SNRPA1, SNTB1, SNX19, SNX31, SNX32, SOCS3, SOCS6, SOD1, SOD3, SORCS2, SORD, SORT1, SOST, SOX17, SOX18, SPAG1, SPAG4, SPARC, SPATA18, SPATA20, SPATC1L, SPEF1, SPIRE2, SPMIP11, SPNS1, SPRED3, SQLE, SRD5A3, SREBF1, SRGAP1, SRP19, SRSF5, SRSF6, SS18, SS18L1, SSR3, STAG3, SYCP3, SYVN1, TAF4B, TAF9, TALDO1, TAMALIN, TBATA, TBCB, TBKBP1, TCEA3, TCF15, TCIM, TCP11, TEAD4, TECR, TECTB, TEN1, TENM1, TFB2M, TGFBR3L, THAP4, THAP7, THEM4, THEM5, THOC1, THRSP, TIGAR, TIMM10, TIMM17A, TIMM17B, TIMMDC1, TIMP2, TINAGL1, TIPARP, TKFC, TKT, TLCD1, TLCD2, TLE2, TLE7, TM4SF1, TM4SF18, TM7SF2, TMBIM6, TMC1, TMC6, TMCC3, TMED3, TMEM126B, TMEM154, TMEM158, TMEM182, TMEM256, TMEM265, TMEM52, TMEM72, TMEM80, TMEM86B, TMEM88, TMIE, TMOD2, TMSB4X, TNFRSF21, TNFRSF6B, TOLLIP, TOMT, TOP1, TP53INP2, TPI1, TRAPPC2, TRAPPC4, TRH, TRIB3, TRIM63, TRIM9, TRO, TRPM3, TRPM5, TRPT1, TSC22D1, TSC22D3, TSNAXIP1, TSPAN7, TTC12, TTC29, TTLL1, TTLL6, TUBA1A, TUBA1C, TUBA8, TUBB2A, TUBB4B, TUBB6, TVP23B, TXLNB, TXN, TXNRD2, TZMP1, UBALD1, UBE2L3, UBE2S, UCHL3, UCN, UCP1, UCP2, UPP1, UROC1, UROS, USP2, USP40, USP44, USP5, USP50, VEGFB, VEGFC, VGF, VMA22, VPS28, VSIG2, VSTM2B, WDR13, WDR27, WDR83OS, WDR93, WDR97, WFDC1, WFDC3, WFS1, WTIP, XK, XPNPEP2, XRCC3, YIF1B, YJEFN3, YOD1, YWHAH, ZBTB21, ZC2HC1B, ZC2HC1C, ZC3H12A, ZCWPW2, ZDHHC14, ZDHHC2, ZFAND2A, ZFAND5, ZFP36, ZMAT1, ZMAT4, ZMYND12, ZMYND15, ZMYND19, ZNF219, ZNF444, ZNF461, ZNF503, ZNF580, ZNF674, ZNF750, ZNF790, ZNHIT1
Column: 42003_2023_4523_MOESM3_ESM.xlsx-D3-Unnamed_138
Caption: Across all 250 adipose tissue samples, a total of **1**  Supplementary Data 1-45

Genes (1580): ABCA2, ABCB11, ABCB5, ABCG2, ABHD15, ABHD18, ABI3BP, ABL2, ABTB3, ACAP2, ACER2, ACKR5, ACP3, ACRBP, ACSL5, ACVR1C, ACVR2A, ACVR2B, ADA2, ADAMTS13, ADAMTSL1, ADAMTSL3, ADAMTSL4, ADCY3, ADCY7, ADCYAP1R1, ADGRD1, ADGRG2, ADGRG7, ADORA3, ADRB2, AFAP1, AGMAT, AGO1, AGO4, AHCYL1, AHNAK2, AHR, AIF1, AIF1L, AKAP9, AKR1C3, AKT3, ALOX15, ALOX5, ALOX5AP, AMER1, AMIGO1, ANGPT4, ANGPTL1, ANGPTL2, ANK3, ANKLE1, ANKRD22, ANKRD34A, ANKRD55, ANKS6, ANO4, ANOS1, ANTXR1, AOC1, AOX1, AP1G2, APBB1IP, APIP, APOBR, AQP3, AR, ARAP2, AREG, ARHGAP11A, ARHGAP15, ARHGAP18, ARHGAP19, ARHGAP20, ARHGAP28, ARHGAP30, ARHGAP4, ARHGAP45, ARHGAP9, ARHGEF38, ARHGEF5, ARID3A, ARL16, ARL5A, ARMH4, ARNT, ARNT2, ARRB1, ARSJ, ASAH2, ASGR1, ASIC4, ASL, ASPHD2, ASTE1, ATAD5, ATF7, ATP12A, ATP1B1, ATP2A3, ATP7A, ATP7B, ATP8B4, AXL, B3GALT2, B3GNT2, B3GNT7, B3GNT9, B4GALT1, BAHCC1, BANK1, BARD1, BASP1, BATF2, BATF3, BAZ2A, BAZ2B, BBX, BCAS1, BCAS4, BCAT1, BCL11B, BCL2L11, BCL2L15, BCL9, BCOR, BDNF, BEAN1, BHLHE22, BIN2, BLK, BLM, BLVRA, BMF, BMP3, BMP4, BMP7, BMPR2, BNC1, BOD1L1, BPI, BPTF, BRINP2, BTBD8, BTK, BUB1B, C1QA, C1QC, C1QTNF2, C1QTNF7, C1R, C1RL, C1S, C2, C2CD2, C3AR1, C4BPA, C4BPB, C5AR2, C7, CA3, CACNA2D2, CACNB4, CACNG2, CADM3, CALHM3, CALHM5, CAMK1D, CAMK4, CAPG, CAPN3, CAPN5, CARD6, CASP7, CASP8, CASP9, CASS4, CASZ1, CBLN3, CBX7, CC2D2A, CCBE1, CCDC102A, CCDC141, CCDC146, CCDC149, CCDC171, CCDC192, CCDC40, CCDC43, CCDC71L, CCDC8, CCDC88B, CCL14, CCL16, CCL19, CCL21, CCL24, CCND2, CCNF, CCNG2, CCNI, CCNJL, CCR3, CCR5, CD101, CD180, CD1D, CD2, CD200R1, CD22, CD226, CD244, CD247, CD248, CD27, CD274, CD300A, CD300E, CD300LF, CD302, CD37, CD38, CD3D, CD3G, CD40LG, CD5, CD53, CD72, CD74, CD83, CD84, CD86, CD8A, CD8B, CD93, CD96, CDC14B, CDC42BPG, CDC50B, CDC6, CDCA7, CDCA7L, CDH1, CDH11, CDH26, CDH3, CDH4, CDH6, CDH8, CDK15, CDKL5, CDKN2B, CDON, CDR2L, CDRT4, CEACAM16, CEBPA, CENPI, CENPL, CENPT, CENPV, CEP126, CEP128, CEP162, CEP19, CEP250, CERS4, CES4A, CFAP251, CFI, CFP, CFTR, CGN, CGNL1, CHAD, CHAF1B, CHD6, CHD8, CHDH, CHGA, CHML, CHMP7, CHRM3, CHRNA1, CHRNA3, CHRNA7, CHST11, CIITA, CILP, CISH, CKAP2L, CLDN1, CLDN11, CLDN3, CLDN4, CLEC12A, CLEC2L, CLEC4F, CLEC7A, CLEC9A, CLMN, CLMP, CLVS2, CMKLR1, CMKLR2, CMTM4, CNNM3, CNRIP1, CNTNAP4, COL11A1, COL14A1, COL16A1, COL1A1, COL1A2, COL28A1, COL4A4, COL6A6, COL7A1, COL8A1, COL9A2, COLEC12, CORIN, CORO1A, CORO2A, CPA3, CPAMD8, CPNE1, CPNE5, CPNE6, CPOX, CR2, CRACDL, CRACR2A, CRB1, CREB3L2, CREB3L3, CREB5, CREG2, CRISPLD1, CROCC2, CSF1R, CSF2RB, CSRP2, CTDSP2, CTHRC1, CTSC, CTSL, CTSS, CTSW, CX3CR1, CXCL10, CXCL11, CXCL13, CXCL6, CXCL9, CXCR6, CYB561, CYBB, CYFIP2, CYP24A1, CYSLTR1, CYTH4, DACT2, DCAF10, DCC, DCK, DCLK2, DCLK3, DCLRE1A, DCN, DDIT4L, DDR2, DEF6, DENND10, DENND11, DENND2D, DEPP1, DGKG, DGKH, DHX35, DIAPH2, DIP2C, DISC1, DIXDC1, DKK1, DLG3, DLG4, DLK1, DNAH5, DNAJC6, DNM1, DOCK10, DOCK2, DOCK8, DOK1, DOK2, DPP4, DPT, DPY19L3, DPYS, DPYSL3, DPYSL4, DRC10, DRC4, DRD1, DSP, DST, DTX1, DTX3L, DTX4, DUSP19, DUSP26, DUSP4, DVL2, DYRK2, EBF2, EDARADD, EDN3, EDNRA, EEF1AKMT3, EEIG2, EFEMP1, EFR3B, EFS, EHHADH, EHMT2, EIF3J, EIF4B, EIF5A2, ELF4, ELN, ELOVL2, EMB, EMX2, ENPP5, ENPP6, EPB41L3, EPB41L4B, EPHA4, EPHA7, EPHB2, EPHX1, ERAP1, ERAP2, ERBB2, ERBB3, ERCC3, ERFE, ERO1B, ESRRG, ESYT3, ETV6, EVC, EVC2, EVI2A, EVI2B, EYA1, EZH1, F13A1, FADS6, FAM124A, FAM124B, FAM131B, FAM13C, FAM171A1, FAM180A, FAM185A, FAM199X, FAM20A, FAM216B, FAM227B, FAM234B, FANCC, FANCI, FAS, FASLG, FAT1, FAT4, FBLN1, FBN1, FBXL20, FBXO30, FBXO32, FBXO48, FCER1A, FCGBP, FCGR1A, FCGR2B, FCGR3A, FCHO2, FCHSD1, FCRL1, FCRL5, FCRLB, FERMT3, FFAR2, FGD2, FGD3, FGF10, FGF16, FGF2, FGF5, FGF9, FGL1, FHDC1, FHOD3, FIBIN, FKBP10, FKBP6, FKTN, FLRT1, FLT3, FMN1, FMO1, FMO2, FMOD, FN3K, FNDC1, FOLR2, FOLR3, FOXD2, FOXD3, FOXK1, FOXM1, FOXN2, FPGS, FREM1, FRRS1, FSBP, FSD2, FSIP1, FST, FYB1, FZD1, FZD10, FZD2, FZD3, FZD7, GAB1, GAB2, GABBR2, GABPB2, GABRA2, GABRG1, GAL3ST2, GAL3ST4, GALNT12, GALNT15, GALNT17, GALNT3, GALNT6, GAN, GANC, GAPT, GARNL3, GAS1, GAS2L3, GAS7, GASK1B, GATA5, GATM, GBP6, GCA, GCNT1, GCSAML, GDF5, GDNF, GDPD1, GFRA1, GGT7, GID8, GIMAP6, GINS1, GJB5, GJC3, GJD3, GK5, GLI3, GLIPR1, GLP2R, GLT8D2, GMFG, GMIP, GNA15, GNG8, GPNMB, GPR141, GPR155, GPR156, GPR161, GPR19, GPR20, GPR34, GPR37, GPR68, GPR75, GPRC5B, GPRIN3, GPX2, GRAP2, GREM1, GRIK2, GRIK3, GSPT2, GSTM3, GTF3C4, GTSF1, GVQW3, GXYLT1, GXYLT2, GZMA, HAAO, HAL, HAS2, HBB, HCAR1, HCK, HDAC11, HDAC4, HDAC9, HELQ, HEPH, HERC1, HERC5, HFE, HHIP, HILPDA, HLF, HMBOX1, HMCN1, HMGB2, HNRNPUL2, HOXA6, HOXC11, HOXC8, HOXD1, HPCAL4, HPGDS, HPS6, HPSE, HPX, HS2ST1, HS3ST3A1, HS3ST4, HSD3B7, HTR1B, HTRA3, HVCN1, ICOSLG, IDO1, IFI44, IFIT2, IFNG, IFNLR1, IFT172, IFT56, IGDCC4, IGF1R, IGF2, IGFBP1, IGFBP4, IGFBP5, IGSF5, IGSF6, IKZF1, IKZF2, IKZF3, IKZF4, IL10, IL12RB2, IL15, IL15RA, IL16, IL17RB, IL1B, IL20RB, IL2RA, IL2RB, IL6R, ILDR2, IMPA2, IMPDH1, INO80D, INPPL1, INSRR, IP6K3, IPCEF1, IQGAP2, IQSEC2, IQUB, IRAG2, IRF1, IRF3, IRF5, IRF8, IRS1, ISG20, ISL1, ISLR, ISLR2, ITGA11, ITGA4, ITGAD, ITGAL, ITGAM, ITGB2, ITGB4, ITGB7, ITGB8, ITIH3, ITIH4, ITK, ITM2C, ITPKA, ITPKB, IVNS1ABP, JADE1, JADE2, JAK3, JAKMIP3, JAML, JCHAIN, JMJD1C, JPH4, KANK4, KATNIP, KAZALD1, KCNA3, KCNAB2, KCNAB3, KCNC4, KCNH1, KCNJ3, KCNK1, KCNQ5, KCTD11, KCTD16, KCTD7, KDM1B, KDM3B, KDM5A, KIAA1328, KIAA1755, KIF11, KIF13B, KIF17, KIF1A, KIF21A, KIF3B, KIRREL1, KIT, KLF13, KLHDC9, KLHL13, KLHL14, KLHL20, KLHL24, KLHL3, KLHL33, KLHL6, KLK10, KMT2A, KNG1, KNL1, KNSTRN, KNTC1, KRT18, KRT19, KRT8, KYNU, L3MBTL3, LACC1, LAIR1, LAMA2, LAPTM5, LARGE2, LARP6, LAT2, LCA5, LCK, LCP1, LDLRAD3, LEPR, LHFPL2, LIF, LIMD1, LIMK1, LIN9, LIPA, LIPC, LIPH, LIX1L, LLGL1, LMBRD2, LMNB1, LMO2, LMO3, LMX1A, LNPEP, LOXL1, LPAR1, LPAR4, LPAR5, LPXN, LRATD1, LRFN5, LRG1, LRP1, LRP1B, LRP3, LRP4, LRP6, LRRC17, LRRC25, LRRC58, LRRC8B, LRRK2, LRRN4, LRTM3, LSP1, LST1, LTB4R, LTBP1, LTBP3, LTC4S, LY86, LYPD6, LYST, LYZ, MACF1, MAD2L1, MAF, MAGI2, MAML2, MAN1A1, MANEA, MAP3K1, MAP3K13, MAP3K15, MAP4K1, MAP7, MAPDA, MAPK10, MAPK8IP1, MARCHF1, MARCKS, MBD6, MBOAT1, MBP, MCEMP1, MCF2L2, MCM5, MCOLN2, MCTP2, MEGF6, MET, METTL15, MEX3A, MFAP3L, MFAP5, MFSD6L, MID1, MILR1, MIS18A, MKI67, MLKL, MLPH, MMP14, MMP16, MMP2, MMP23B, MMP25, MNS1, MOB3B, MOG, MOK, MORN1, MPEG1, MPP7, MPZ, MPZL2, MRC1, MRC2, MREG, MS4A2, MS4A7, MSANTD3, MSLN, MSR1, MST1R, MSTN, MTCL2, MTX3, MUC1, MUC20, MUC4, MUSTN1, MXI1, MXRA5, MXRA8, MYBL1, MYCBP2, MYCL, MYD88, MYL3, MYO10, MYO18A, MYO1F, MYO7A, MYRF, MYRIP, NAALADL1, NAB2, NAIP, NAV3, NBEAL1, NCF1, NCF2, NCF4, NCKAP1L, NCMAP, NEK4, NELL2, NEO1, NETO1, NEURL1B, NEUROG2, NEXMIF, NFAM1, NFATC2, NFATC3, NFE2L3, NFIB, NFIX, NGFR, NHLRC2, NHLRC3, NIPA1, NIPAL1, NKD1, NKG7, NLRC5, NLRP1, NLRP3, NMB, NONO, NOS2, NOTCH2, NOVA1, NOX4, NOX5, NPHS2, NPL, NPY1R, NR1D1, NR5A2, NRCAM, NRDE2, NREP, NRG1, NRXN1, NRXN2, NSG1, NSMAF, NT5DC3, NT5E, NUAK1, NUDT9, NUGGC, NUP210, NXPH3, NXPH4, NYAP1, NYNRIN, OGFRL1, OLFML2A, OLFML3, ONECUT2, OSCAR, OSR1, OSR2, P2RX7, P2RY12, P2RY13, P2RY14, P2RY6, P4HA1, PADI2, PAG1, PAK1, PAK5, PAMR1, PAPLN, PAPPA2, PAQR8, PARD3, PARD3B, PARD6B, PARD6G, PARP14, PARP8, PARP9, PAX3, PBX2, PCDH10, PCDH11X, PCDH17, PCDH18, PCDH20, PCDH9, PCLAF, PCOLCE2, PCP4, PCSK6, PDCD1LG2, PDE4DIP, PDGFC, PDGFRA, PDS5B, PEBP4, PEG10, PEG3, PERP, PEX11A, PEX5, PFKFB2, PFKP, PGAP4, PGM2L1, PHETA1, PHF2, PHF24, PHIP, PHKA2, PHLDB3, PHYHIP, PI16, PID1, PIEZO2, PIK3AP1, PIK3C2B, PIK3CD, PIK3CG, PIK3IP1, PIK3R2, PIK3R6, PILRA, PILRB, PLA2G4A, PLA2G7, PLA2R1, PLAC8, PLAC9, PLAG1, PLAGL2, PLCXD2, PLCXD3, PLEK, PLEK2, PLEKHA4, PLEKHF1, PLEKHH1, PLOD2, PLPP3, PLPP6, PLSCR5, PLTP, PLXDC2, PLXNA4, PLXNC1, PM20D2, POC1B, POFUT4, POLE, POU2F2, PPEF1, PPL, PPM1E, PPP1R3G, PPP1R9B, PRDM1, PRDM11, PRDM16, PRDM5, PRDM6, PRELP, PRF1, PRKAA2, PRKAG3, PRKCB, PRKCZ, PRR12, PRR15, PRR16, PRR36, PRRC2C, PRRG3, PRRX1, PRSS33, PRTFDC1, PSD3, PSD4, PSIP1, PSMB8, PSTPIP1, PTGDR, PTGIR, PTGS1, PTK7, PTPN13, PTPN14, PTPN22, PTPN5, PTPN6, PTPRC, PTPRF, PTPRJ, PTPRO, PTX3, QSOX1, RAB11FIP4, RAB11FIP5, RAB15, RAB26, RAB27B, RAB29, RAB37, RAB38, RAB39A, RAB39B, RAB3C, RAB3IL1, RAB42, RAB8A, RABGAP1L, RAC2, RAD51, RAD54L2, RAI2, RALGDS, RAMP1, RAP1GAP, RAP1GAP2, RAP2B, RAPGEF5, RARG, RASGRP1, RASGRP3, RASGRP4, RASL11B, RASSF10, RASSF4, RASSF5, RASSF9, RBFOX3, RBM11, RBM20, RBM43, RBPJ, RC3H2, RCAN3, RCC1, RCN3, RECK, REEP6, RETN, RFWD3, RFX5, RGS10, RGS18, RGS4, RHEX, RHOBTB1, RHOBTB2, RHOH, RHOJ, RIN2, RMND5A, RNASE6, RNASEL, RNF150, RNF168, RNF213, RNF217, RNF24, RNF39, ROBO2, ROR2, RORC, RPH3A, RPRM, RPS3, RPS6KA1, RRM2, RSPO1, RSPO3, RTL1, RTN4RL1, RTP4, S100A13, S100A14, S1PR2, S1PR4, SACK1G, SALL2, SAMD14, SAMD3, SAMHD1, SASH3, SBK2, SCAI, SCAMP5, SCAPER, SCARA5, SCEL, SCG3, SCIMP, SCIN, SCN2A, SCN2B, SCN8A, SCRG1, SCRN1, SCUBE1, SDK1, SDS, SDSL, SEC22C, SELE, SELENBP1, SELENOM, SELL, SELPLG, SEMA3G, SEMA4A, SEMA4B, SEMA4G, SEMA6A, SEPTIN1, SERPINF2, SESN1, SETBP1, SFRP1, SFRP2, SGCE, SGSM1, SH2D4B, SH3BP1, SH3D19, SH3GL2, SH3PXD2A, SH3PXD2B, SHCBP1, SHF, SHISA3, SHISAL2A, SHLD1, SHMT1, SHROOM2, SHTN1, SIGLEC1, SIGLEC15, SIK2, SIRPB2, SIT1, SIX5, SLA, SLA2, SLAIN1, SLAMF6, SLAMF7, SLAMF8, SLC15A3, SLC16A12, SLC1A7, SLC22A16, SLC25A10, SLC26A11, SLC27A6, SLC2A13, SLC2A4, SLC30A7, SLC37A2, SLC38A3, SLC40A1, SLC44A2, SLC45A3, SLC45A4, SLC4A10, SLC5A10, SLC6A11, SLC6A12, SLC6A2, SLC6A4, SLC8A1, SLC9A9, SLCO1A2, SLCO2B1, SLIT2, SLIT3, SLITRK5, SLITRK6, SMAD3, SMAD9, SMARCD2, SMCHD1, SMCR8, SMKR1, SMO, SMPD3, SMTNL2, SNX10, SNX12, SNX29, SNX30, SOCS2, SOX10, SOX12, SOX2, SOX8, SP1, SP110, SP140, SP4, SPC25, SPI1, SPIN4, SPINT1, SPN, SPSB1, SPSB4, SREK1IP1, SRL, SRPX2, SSX2IP, ST14, ST3GAL5, ST6GALNAC6, ST8SIA4, ST8SIA6, STAMBPL1, STAT1, STING1, STK17B, STK4, STON2, STRIP2, STS, STXBP4, STXBP6, SUCNR1, SULF1, SULT1C2, SUPT16H, SUSD1, SVIP, SYK, SYNE2, SYNE3, SYNPO2, SYT17, SYT9, TAB1, TAGAP, TANC2, TAOK3, TAPBPL, TATDN2, TBC1D2B, TBC1D30, TBC1D4, TBCK, TBX15, TBXA2R, TBXAS1, TC2N, TCF19, TCF21, TCF7, TCN1, TCP11L1, TDRD12, TDRD5, TEAD2, TESK2, TESPA1, TET3, TEX15, TEX30, TFAP4, TFCP2L1, TFEC, TFR2, TGFBI, TGFBR3, TGM5, TH, THAP10, THAP5, THBS3, THEMIS2, THRB, THSD4, THY1, TIAM1, TIFA, TIGIT, TIMD4, TIPE2, TIRAP, TJP3, TKTL1, TLR2, TLR3, TLR4, TLR8, TMED8, TMEM106A, TMEM119, TMEM132C, TMEM144, TMEM156, TMEM170B, TMEM196, TMEM200B, TMEM236, TMEM25, TMEM255A, TMEM26, TMEM273, TMEM35A, TMEM98, TMPRSS13, TMSB15B, TMTC1, TMTC2, TNFAIP3, TNFAIP6, TNFRSF11A, TNFRSF19, TNFRSF8, TNFSF10, TNFSF13B, TNFSF4, TNFSF8, TNFSF9, TNK1, TNRC6C, TNS3, TNXB, TOP2A, TPP2, TPSB2, TRAF3IP3, TRAIP, TRANK1, TRERF1, TRIL, TRIM14, TRIM2, TRIM21, TRIM25, TRIM32, TRIM56, TRIM62, TRPM2, TRPM6, TSPYL4, TTC36, TTYH2, TUBA4A, TWIST2, TXNDC16, TYMS, TYROBP, UBA7, UBASH3A, UBE2L6, UGGT1, UHRF1, UNC119, UPK1B, UPK3B, USF3, USP27X, USP30, USP46, USP49, UST, UTP14A, VANGL2, VASH2, VAV1, VCAN, VEGFD, VGLL3, VIPR2, VIT, VNN1, VNN2, VPS13C, VPS37D, VSIG10, VSIG4, VWA3B, VWA5A, VXN, WDFY3, WDFY4, WDR31, WIPF2, WIPI1, WNK4, WNT10A, WNT10B, WNT2, WNT2B, WNT5A, WNT6, WNT9A, WSCD2, WWC1, XCR1, XYLT1, XYLT2, ZBED3, ZBED8, ZBP1, ZBTB12, ZBTB20, ZBTB22, ZBTB24, ZBTB25, ZBTB32, ZBTB4, ZBTB6, ZBTB7C, ZC3H6, ZC3HAV1L, ZDHHC9, ZEB2, ZFHX3, ZFP36L1, ZFP57, ZNF114, ZNF132, ZNF16, ZNF174, ZNF2, ZNF235, ZNF282, ZNF333, ZNF354C, ZNF365, ZNF366, ZNF385B, ZNF395, ZNF436, ZNF48, ZNF521, ZNF526, ZNF577, ZNF608, ZNF609, ZNF619, ZNF646, ZNF683, ZNF704, ZNF710, ZNF774, ZNF804A, ZNF81, ZNF821, ZNF862, ZSCAN2, ZSCAN23, ZSCAN31, ZWINT
Column: 42003_2023_4523_MOESM3_ESM.xlsx-D3-Unnamed_141
Caption: Across all 250 adipose tissue samples, a total of **1**  Supplementary Data 1-45

Genes (923): ABCA1, ABCB8, ABCC2, ABCD2, ABCG1, ABHD1, ABHD16B, ABHD5, ABLIM3, ACAA2, ACACA, ACAD8, ACADS, ACLY, ACMSD, ACO1, ACP2, ACSL1, ACSM1, ACSM3, ACSM5, ACSS2, ACTN4, ACVRL1, ACYP2, ADA, ADAM11, ADAM12, ADAMTS1, ADAMTS10, ADAMTS12, ADAMTS15, ADAMTS16, ADAMTS4, ADAMTS5, ADAMTS7, ADAMTS9, ADAP1, ADARB1, ADCY10, ADCY4, ADCY6, ADGRF5, ADGRG1, ADHFE1, ADIG, ADIPOQ, ADIPOR2, ADIRF, ADORA1, ADRA2A, AFF2, AGPAT2, AGPAT3, AIFM3, AK4, AKAP1, AKT2, ALAD, ALAS1, ALDH1L1, ALDH1L2, ALDH2, ALDOA, AMH, AMHR2, AMOTL2, AMT, ANGPTL4, ANKEF1, ANKH, ANKRD33B, ANKRD35, ANKRD6, ANKRD61, ANKRD63, ANKRD9, ANO10, AOC2, AP3M2, APCDD1, APMAP, APOLD1, ARC, AREL1, ARHGAP21, ARHGEF15, ARHGEF6, ARID3C, ARL6IP1, ARSA, ASAP3, ASB11, ASPH, ATF5, ATOSA, ATP9A, AUH, AUTS2, AVIL, AVPI1, AZGP1, B3GALNT1, B3GNT6, BAG3, BCAM, BCAR1, BCKDHB, BCL2, BCL3, BCL6, BCO2, BCR, BEND7, BICRA, BMAL2, BMP5, BMPER, BNIP3, BRICD5, BTC, BTD, BTG2, BTNL9, C1QTNF12, C2CD4B, C8G, C9orf72, CA4, CABYR, CACHD1, CALB1, CAMKK1, CAMTA2, CAT, CAV2, CBS, CCDC142, CCDC152, CCDC154, CCDC197, CCDC80, CCDC85A, CCN1, CCNL1, CCNP, CCT6B, CD200, CDH13, CDH23, CDK3, CDKN1A, CDNF, CEBPA, CEBPB, CEP295NL, CFAP100, CFAP126, CFAP44, CFAP70, CFAP92, CHCHD10, CHEK2, CHKA, CHL1, CHPT1, CIART, CIDEA, CIDEC, CILP2, CITED1, CKMT2, CLCF1, CLCN4, CLDN15, CLVS1, CMAS, COL11A2, COL15A1, COL20A1, COL3A1, COL4A1, COL4A2, COL5A2, COL5A3, COMT, COQ8A, CORO2B, CPEB2, CPN2, CPNE9, CPT1B, CRACD, CRELD1, CRHR2, CRISPLD2, CRTAC1, CRYAB, CSF1, CSF3, CSMD2, CSPG4, CSRNP1, CTBS, CTIF, CTSD, CTXN1, CXCL16, CXXC5, CYB5A, CYLC1, CYP17A1, CYP2D6, CYRIA, DBP, DCAKD, DCBLD1, DCDC2B, DCHS2, DECR1, DEGS1, DEPDC7, DEPTOR, DGAT1, DGAT2, DGKA, DGKD, DGKH, DHRS3, DHRS7, DLL1, DLL4, DMXL2, DNAH1, DNAH17, DNAJB1, DNAJB4, DOP1A, DOT1L, DPYD, DQX1, DRC7, DTWD2, DUOXA2, DUSP1, DUSP5, DUSP8, DYSF, EBF1, ECH1, ECHDC3, ECHS1, ECI1, ECI2, EDNRB, EEPD1, EFTUD2, EGFR, EGR1, EHD2, EID3, ELOVL6, EMP2, EN1, ENPP2, EPAS1, ERAS, ERBB2, ERC1, ERI2, ERMARD, ESAM, ESYT1, ETFDH, ETNPPL, ETS2, EXD1, EXOC1L, EXOC3L1, EXTL1, F11, F11R, FABP5, FADS3, FAH, FAM13A, FAM184A, FAM221B, FAM222B, FAM229A, FAM241A, FAM53B, FASN, FBRSL1, FBXO17, FBXO24, FFAR4, FGF1, FGFRL1, FHIP1B, FHOD1, FIGNL2, FITM2, FKBP14, FKBP5, FLAD1, FOS, FOSB, FOSL2, FOXO1, FOXO3, FRMD1, FRMPD4, FURIN, FXYD7, FYB2, G0S2, GABRA1, GABRB2, GADD45A, GADD45B, GADD45G, GAL, GALNT16, GALR3, GASK1A, GBE1, GCAT, GCNA, GCSH, GDF9, GEMIN8, GGT5, GHR, GJC1, GLCE, GLDC, GLUL, GLYAT, GNG2, GOSR1, GP1BA, GPAM, GPAT3, GPC6, GPCPD1, GPD1, GPD2, GPI, GPM6B, GPR146, GPR17, GPR25, GPR62, GPR63, GRAMD1A, GRAMD1C, GRID2IP, GRIN3A, GRINA, GSC, GSC2, GSDMB, GSK3B, GSTA1, GSTO2, GYG2, HACD2, HACD4, HACL1, HADH, HADHB, HAGH, HCRTR1, HDAC4, HDGFL2, HEATR6, HECW1, HECW2, HERPUD1, HERPUD2, HESX1, HEYL, HHAT, HHIPL1, HIF1A, HIF3A, HIPK2, HIPK3, HK2, HLCS, HMGCLL1, HNF4A, HOGA1, HOMER1, HOXA4, HOXC5, HPN, HS3ST6, HSD11B1, HSD17B10, HSD17B12, HSD17B4, HSPA12A, HSPA1A, HSPB1, HSPG2, HTATIP2, HTR6, HTR7, HYDIN, ICAM1, ICAM4, ICAM5, IDH1, IDUA, IFT52, IHO1, IL13RA2, IL17RC, IL17RE, IL19, IL6, IL6ST, IMPG2, INF2, INSIG1, INSYN2A, IQCN, IRS2, IRX3, ITGA6, ITIH5, ITPRIP, ITSN1, JUN, JUNB, KANK1, KANK3, KAT2B, KCNIP2, KCNJ14, KCNN2, KCP, KCTD6, KDM6B, KIT, KLB, KLF15, KLF2, KLF9, KLHDC8A, KLHL25, KLHL31, LAG3, LANCL3, LARS2, LAYN, LBP, LCAT, LCN2, LDHD, LEAP2, LENEP, LENG8, LEP, LETM2, LGALS12, LGALS3BP, LIMS1, LIPE, LKAAEAR1, LMF2, LMOD3, LNP1, LONRF3, LOXL4, LPAR3, LPIN1, LPIN2, LPL, LRMDA, LRRC36, LRRC39, LRRC3B, LRRC69, LRRC74B, LRRC8A, LSMEM1, LYRM2, LZTR1, LZTS1, MACROD1, MAMDC4, MAOB, MAP3K6, MAP3K9, MARK1, MASP1, MBNL3, MCAM, MCCC2, MDFI, MDM4, MED15, MESP1, MFNG, MGLL, MGST1, MIA, MID1IP1, MITF, MKNK2, MKRN2OS, MLEC, MLH3, MLXIPL, MMD, MME, MMP15, MMP28, MNMIP1, MPV17L, MPZL1, MRO, MROH6, MSANTD1, MSANTD2, MSRB1, MST1, MST1R, MTARC2, MTURN, MTUS2, MYBL2, MYBPH, MYBPHL, MYC, MYCBPAP, MYH10, MYH14, MYORG, NAPG, NDUFS7, NEB, NFASC, NFU1, NICN1, NID1, NID2, NINJ2, NKD2, NME9, NNAT, NNMT, NOCT, NOS3, NOTCH1, NOTCH4, NPC1, NPFF, NPR1, NPR3, NR2E1, NRARP, NRBP2, NRG2, NRL, NTN1, NTRK2, NTSR2, NUDT13, NUTM1, NXF1, NXPH2, ODAD3, OGDH, OGT, OPLAH, OPRL1, ORMDL3, OSMR, OTOG, OXSM, P2RX6, PADI3, PARM1, PARP3, PBLD, PC, PCBD1, PCCB, PCDH9, PCK1, PCK2, PCNT, PCSK4, PCYOX1, PCYT1B, PDE1A, PDE1B, PDE3B, PDE4A, PDE8A, PDGFD, PDK4, PDZD2, PEAK1, PER1, PER2, PER3, PEX19, PFKFB1, PFKFB3, PFKFB4, PGF, PGM3, PHLDA1, PHYH, PI4KA, PICALM, PIDD1, PIEZO1, PIGA, PIK3C2A, PIM2, PINK1, PIP5KL1, PITPNC1, PITX3, PKD2L1, PLCD4, PLEKHA6, PLIN1, PLIN4, PLIN5, PLK2, PLK3, PLOD3, PLPP7, PLXNA1, PLXND1, PM20D1, PMEPA1, PNLDC1, PNPLA2, PNPLA3, PNPO, PODN, POLR2A, POMGNT2, PPARG, PPIP5K1, PPM1L, PPP1R1B, PPP5C, PRAG1, PRAM1, PREB, PRKAR2B, PROSER1, PRRG1, PRSS53, PRXL2A, PSME4, PSTPIP2, PTCH2, PTGDR, PTGER3, PTPN4, PTPRB, PTPRM, PTPRR, PTPRT, PXDN, PYCR1, RAB9B, RABGEF1, RASIP1, RASSF8, RAX, RBM33, RBP4, RDH8, REC8, RECQL5, RETREG1, REXO5, RGCC, RHBDD3, RHBDL1, RHOBTB3, RIMKLB, RIMS3, RIPK1, RNF125, RNF152, RNPEPL1, ROBO4, RRH, RSKR, RTN4R, RTN4RL2, RXRG, S100B, S100G, S1PR1, SBK1, SCARF1, SCD, SCML1, SCTR, SCX, SEC14L1, SEC14L3, SEC31B, SEMA7A, SERHL2, SERPIND1, SERPINE1, SFRP5, SFXN5, SGCD, SGPL1, SH2D3C, SHANK3, SHB, SIK1, SIRT3, SIX1, SLC10A1, SLC12A3, SLC13A4, SLC16A2, SLC16A5, SLC16A7, SLC1A5, SLC22A13, SLC22A4, SLC23A3, SLC24A1, SLC24A3, SLC25A1, SLC25A22, SLC25A33, SLC25A34, SLC26A8, SLC28A1, SLC29A2, SLC2A3, SLC2A4RG, SLC32A1, SLC35G2, SLC36A2, SLC36A3, SLC38A8, SLC39A3, SLC39A5, SLC41A1, SLC4A5, SLC6A16, SLC7A4, SLC7A8, SLC9A5, SLCO1C1, SLCO4A1, SMCO2, SMOC2, SMYD4, SNAI1, SNCG, SOCS3, SOD3, SORBS1, SORCS2, SORD, SORL1, SORT1, SOST, SOX17, SOX5, SOX6, SOX7, SPARC, SPATA20, SPATA6L, SPATA9, SPEF1, SPMIP11, SPON1, SPRED3, SPRY1, SPRY3, SPRY4, SQOR, SREBF1, SRRM2, SRSF2, SRSF6, SSUH2, STAG3, STAT5A, STBD1, STC1, STMN1, SUN2, SVEP1, SYCP3, SYT17, SYVN1, TACC1, TBATA, TBC1D16, TBC1D20, TCAIM, TCF15, TDRD9, TECR, TECTB, TENM4, TET1, TFDP2, TGFBR3L, THAP8, THEM4, THNSL2, THRB, THRSP, TINAGL1, TIPARP, TLCD2, TLE2, TLE4, TLE7, TLN2, TMBIM6, TMC1, TMCC1, TMCC3, TMCO4, TMEM100, TMEM132E, TMEM175, TMEM182, TMEM52, TMEM72, TMEM82, TMEM86B, TMOD2, TMOD4, TNFRSF6B, TNK2, TNS1, TNS2, TOP1, TP53I11, TPCN1, TPP1, TRABD2B, TRARG1, TRIB1, TRIM36, TRIM45, TRIM63, TRO, TRPM3, TRPM5, TRPS1, TSC22D1, TSPAN13, TSSK3, TST, TTC12, TTC21A, TTC7B, TTC9B, TTLL6, TTPA, TUBB4B, UBALD2, UBAP2, UBN2, ULK1, UROS, USP40, USP53, VEGFB, VGF, VKORC1L1, VLDLR, VSIG2, VSTM2B, WDR27, WDR64, WDR86, WDR87, WDR90, WDR93, WDR97, WFS1, WIPF3, XKR6, XPNPEP2, YJEFN3, YWHAG, ZBTB16, ZC2HC1C, ZDHHC13, ZDHHC2, ZFAND5, ZFP36, ZFTRAF1, ZFYVE27, ZIC4, ZMAT1, ZMYND15, ZNF366, ZNF414, ZNF423, ZNF444, ZNF503, ZNF875, ZSWIM8
Column: 42003_2023_4523_MOESM3_ESM.xlsx-D3-Unnamed_144
Caption: Across all 250 adipose tissue samples, a total of **1**  Supplementary Data 1-45

Paper: PMC9908986 (part 7 of 13)
